Gene lists read by software from the paper's tables and supplementary files (Rummagene). Names were converted to human gene symbols, whatever the organism studied; row order is not kept.

Genes (42): CBFB, DBP, E2F1, EBF1, EGR1, ETS1, FOS, FOXA2, FOXM1, FOXO1, FOXO3, FOXP2, FOXP3, GATA3, GFI1, HNF1A, HNF4A, IRF9, JUN, KLF13, LHX2, MZF1, NFATC2, NFIB, NFIL3, NFKB1, POU2F1, RARA, RUNX1, RXRA, SMAD2, SOX13, SOX9, SRF, STAT6, TAL1, TCF3, TCF7, TCF7L2, TFAP2A, TFAP2C, VDR
Column: emm201697a.nxml--Ensembl_Gene_ID; emm201697a.nxml--Gene_symbol
Caption: 3 identified 42 common TFs representing the ‘core' TF regulators of the psoriatic transcriptome (**Table 2**)  Core TF regulators of the psoriatic transcriptomeCBFBDBPE2F1EBF1EGR1ETS1FOSFOXA2FOXM1FOXO1FOXO3FOXP2FOXP3GATA3GFI1HNF1AHNF4AIRF9JUNKLF13LHX2MZF1NFATC2NFIBNFIL3NFKB1POU2F1RARARUNX1RXRASMAD2SOX13SOX9SRFSTAT6TAL1TCF3TCF7TCF7L2TFAP2ATFAP2CVDR

Paper: PMC5133374
